Gene lists read by software from the paper's tables and supplementary files (Rummagene). Names were converted to human gene symbols, whatever the organism studied; row order is not kept.

Genes (301): ABCB1 ABCG2 ABLIM1 ABR ACADM ACAT2 ACVRL1 ADAM9 ADGRE1 ADSS1 ALDH7A1 ANKRD17 AP2A2 ARCN1 ARG2 ARIH1 B4GALNT1 BACH1 BIN1 BLZF1 BMI1 BMP1 BMP4 BPNT2 BYSL CBX4 CCL15 CCND1 CD34 CD44 CD47 CD53 CD68 CDK2AP1 CDKN1A CEBPD CENPC CHD1 CLEC4A CMA1 COL11A2 COPRS COPS4 COPS7A CORO1A CPXM1 CRTAP CSF1R CTBP2 CTNNB1 CTSB CTSS CTTN CWC22 CYFIP2 DCTPP1 DICER1 DNAJB6 DPH5 DTYMK EFHD1 EIF3J EIF4EBP1 EIF4G2 ELOVL6 ELP2 EPAS1 EPRS1 ERCC5 ESF1 ESRRB EVI2A EVL EZH2 F2R FASTKD4 FASTKD5 FBXO38 FBXO8 FCF1 FHL1 FKBP11 FKBP9 FYRD1 GAB1 GARS1 GAS2 GCAT GCLM GCSH GFER GHR GLO1 GNB1 GNL2 GP1BB GRIA2 GRINA GRWD1 GSN GYPA HBB HDC HIF1A HSD11B1 IARS1 IARS2 INTS5 ITGA6 ITGB1 ITGB2 JAGN1 KANK3 KCNAB2 KCNAB3 KDM5B KIF2A KLF4 KRAS KRT14 LAPTM4A LAPTM4B LAS1L LAT2 LGR5 LIG3 LILRB4 LIMA1 LRIG1 LRRC58 LSG1 LSM2 LY86 MAL MAP4K3 MARCHF7 MDFI MDFIC MED23 MLLT11 MPDU1 MPEG1 MPHOSPH10 MRPL17 MRPL34 MRPL45 MRPS10 MRPS2 MRPS31 MSH5 MTERF3 MTMR10 MYC NANOG NCAM1 NDUFAF4 NES NHSL2 NIFK NIN NOP58 NOPCHAP1 NOTCH1 NRP1 NUP35 PACRGL PACSIN1 PAFAH2 PAPSS2 PCF11 PDCD2 PDGFRA PEX7 PGLYRP1 PHTF2 PIGX PKD2 PLA2G6 PLD4 PLS3 POU5F1 PPA1 PPIC PPP1R2 PPP2R1B PPP2R5A PPP3CA PRKCB PROM1 PRPF6 PRPSAP1 PSMD11 PSMD12 PTCH1 PTPN2 PTPRC RAB18 RABGGTB RAD23B RARS2 RASA1 RBMX RCL1 RCN1 RELN RFLNB RGS10 RGS14 RIDA RIMOC1 RNASEK RNF138 RNF145 RNF227 RNF4 RNFT1 ROCK2 ROGDI RPL22 RPP14 RPUSD4 RRN3 RSL1D1 RSRC2 RTN3 RYK SEC23A SEC23IP SH3D19 SIRPA SLC11A1 SLC38A2 SLC39A7 SLC4A7 SLC7A6 SMAD1 SMAD2 SMARCAD1 SNRPC SNX12 SOCS2 SOX2 SRSF3 SRSF6 ST3GAL6 STAM STMN1 STXBP3 SUCLG2 TARS2 TBC1D15 TBX3 TCEAL9 TEAD2 TET1 TGFBR2 TGIF2 TGS1 THY1 TJP1 TMEM183A TNC TOM1L1 TRIP6 TWIST1 TXNDC9 TXNRD1 TYROBP UBE2T UMPS UPP1 URI1 USP10 USP9X UTP20 UTP4 VEGFA WDR43 WDR55 XPO1 XPOT XRCC5 YAP1 YES1 YWHAB YWHAH ZAP70 ZC3H14 ZCCHC10 ZDHHC14 ZFP42 ZFX ZMAT3 ZMYM4 ZNF213 ZNF281 ZNF639 ZNF644 ZNF708 ZSCAN4 ZZZ3
Column: 41420_2026_3293_MOESM1_ESM.xlsx-Supplementary_Table_5-Supplementary_Table_5_A_collection_of_genes_recognized_as_stemness_markers_cancer_stem_cells

Paper: PMC13755417
